Source: Rummagene, which extracts columns of genes from supplementary tables. Genes are given as human symbols even where the study used another organism, and not in the table's order.

Genes (5): GUSB, IDS, IDUA, NAGLU, SGSH
Column: 12920_2014_Article_66.nxml--Unnamed_2
Caption: observed disease phenotypes in the family. We tested eight MPS related enzymes, including alpha-L-iduronidase, iduronate-**2**  Results of biochemical tests on the activity of MPS-related enzymesIDUAIDSSGSHNAGLUGASlacZArsGUSB

Paper: PMC4267425
